Paper: PMC12748402
Gene lists read by software from the paper's tables and supplementary files (Rummagene). Names were converted to human gene symbols, whatever the organism studied; row order is not kept.

Column: 12672_2025_4047_MOESM1_ESM.xlsx-Sheet1-AAR2
Genes (2059): AARS1 AARS2 AARSD1 AASDHPPT AASS ABCB6 ABCB7 ABCC1 ABCC10 ABCC11 ABCC12 ABCC2 ABCC3 ABCC4 ABCC5 ABCC6 ABCC8 ABCC9 ABCD1 ABCF1 ABRAXAS1 ACAD10 ACAT2 ACD ACLY ACOT7 ACP1 ACTB ACTN1 ACTR2 ACTR3 ACTR3B ACTR3C ACTR5 ACTR8 ACY1 ACYP2 ADA ADA2 ADISSP ADK ADPRH ADSS1 ADSS2 AFAP1L2 AHCY AHCYL1 AHCYL2 AHNAK AHR AHSA1 AIFM1 AIMP2 AIPL1 AK1 AKAP8 AKIRIN1 AKR1A1 AKR1B10 AKR7A3 AKT1 ALDH1A1 ALDH2 ALDH3A1 ALDOA ALPL ALYREF AMPD1 AMPD2 AMPD3 AMPH ANAPC1 ANAPC4 ANAPC7 ANGPT4 ANKLE1 ANKMY2 ANOS1 ANP32B ANP32E ANXA1 ANXA2 ANXA4 ANXA5 ANXA8L1 AP2A2 APAF1 APEH APEX1 API5 APLF APOBEC3F APPL1 APPL2 AR ARF1 ARF3 ARF4 ARF5 ARF6 ARHGAP10 ARHGAP12 ARHGAP15 ARHGAP20 ARHGAP21 ARHGAP23 ARHGAP26 ARHGAP27 ARHGAP35 ARHGAP42 ARHGAP45 ARHGAP9 ARHGDIA ARHGEF18 ARHGEF28 ARID1A ARID3A ARID3B ARID4A ARID4B ARL11 ARL14 ARL4A ARL4C ARL4D ARL5B ARMC6 ARPC2 ARPC5 ARPC5L ARPP21 ARRB1 ARRDC1 ARRDC2 ARRDC3 ARRDC4 ARRDC5 ARV1 ASF1A ASF1B ASH2L ASNS ASPG ASS1 ATAD2 ATAD2B ATAD5 ATF1 ATF2 ATF6 ATF7 ATG16L1 ATG16L2 ATM ATN1 ATP1A1 ATP2A2 ATP2B1 ATP2B3 ATP5F1A ATP5F1B ATP5PB ATP5PO ATP6V1A ATR ATRIP ATRX ATXN2L AURKA AURKB AVPR1B AZGP1 BABAM1 BACC1 BAG3 BAIAP2L1 BANP BARD1 BASP1 BAZ2A BCAP31 BCCIP BCKDK BCL11A BCL7B BDKRB2 BET1 BET1L BHLHE40 BIN2 BLM BMP2K BMP7 BNIP1 BOD1L1 BRCA1 BRCA2 BRD2 BRIP1 BRMS1 BRMS1L BRSK2 BUB3 BUD23 BZW1 C12orf43 C19orf53 C1D C1QBP C1orf174 C1orf35 C9orf78 CABP1 CABP2 CABP4 CACNA1B CACYBP CALD1 CALM1 CALM2 CALM3 CALML3 CALML4 CALML5 CALML6 CAMK1 CAMK1D CAMK1G CAMK2A CAMK2G CAMKV CAND1 CAPRIN1 CARM1 CARS1 CASK CASP7 CBFB CBX1 CBX3 CBX5 CCAR2 CCDC137 CCDC32 CCDC43 CCDC9 CCM2 CCNA2 CCNB1 CCNC CCNE1 CCNE2 CCNL1 CCNL2 CCNQ CCNT1 CCNT2 CCT2 CCT3 CCT4 CCT5 CCT6A CCT7 CCT8 CD7 CDC16 CDC20 CDC20B CDC23 CDC25A CDC25B CDC27 CDC37 CDC45 CDC73 CDCA8 CDK1 CDK10 CDK11A CDK11B CDK12 CDK13 CDK14 CDK15 CDK16 CDK17 CDK18 CDK19 CDK2 CDK20 CDK5 CDK8 CDK9 CDKL2 CDKN1A CDKN2B CEBPA CEBPB CENPF CENPO CEP131 CEP164 CEP85 CERK CERS1 CFAP58 CFL1 CFTR CGGBP1 CHAF1B CHAMP1 CHD5 CHD7 CHD8 CHEK1 CHEK2 CHFR CHMP2B CHMP4A CHMP4B CHMP4C CHMP7 CHN1 CHN2 CHTF18 CHTF8 CIRBP CKAP4 CKB CLASRP CLIC1 CLIC3 CLK3 CLPB CLSPN CMPK1 CMTR1 CNOT12 CNOT2 CNOT4 CNPPD1 CNST COCH COG3 COP1 COQ8B CORO1B COTL1 CPNE2 CPNE3 CPPED1 CPSF4 CPSF6 CREB5 CREBBP CRK CRYBB1 CRYGS CRYM CSE1L CSNK1A1 CSNK1A1L CSNK1D CSNK1E CSNK1G1 CSNK1G2 CSNK1G3 CSNK2A1 CSNK2A2 CSNK2B CSRP1 CSTF2 CSTF2T CSTF3 CTAG1A CTAG1B CTAG2 CTBP1 CTC1 CTCF CTCFL CTDP1 CTNNA1 CTNNB1 CTSC CTTN CYFIP1 CYLC2 CYP2E1 DAP3 DARS1 DARS2 DAW1 DAXX DBF4B DBN1 DBNDD1 DBNL DCK DCLRE1A DCLRE1B DCLRE1C DCTN2 DCX DDB1 DDX1 DDX17 DDX19B DDX21 DDX23 DDX24 DDX39A DDX39B DDX3X DDX3Y DDX46 DDX5 DDX50 DEK DHDDS DHFR DHFR2 DHX15 DHX16 DHX32 DHX33 DHX34 DHX35 DHX36 DHX37 DHX38 DHX40 DHX8 DHX9 DIP2C DKC1 DLAT DLG2 DLG4 DLST DMAP1 DMC1 DMD DMPK DNA2 DNAJA1 DNAJA2 DNAJA4 DNAJB1 DNAJB11 DNAJC11 DNAJC3 DNAJC6 DNAJC8 DNAJC9 DNMT1 DNMT3A DNMT3B DNPH1 DNTT DOC2B DOCK2 DOK2 DOLPP1 DOT1L DPP3 DPY30 DPYSL3 DQX1 DRC4 DSCC1 DSG2 DST DTYMK DUSP10 DUSP11 DUSP22 DUT DYDC1 DYDC2 E2F1 E2F2 E2F3 E2F4 E2F5 E2F6 ECT2 EDC3 EDF1 EDN2 EEF1D EEFSEC EFCAB3 EFCAB7 EFCAB9 EFTUD2 EGR1 EHMT1 EID3 EIF2AK4 EIF2B3 EIF3G EIF3J EIF4A1 EIF4A2 EIF4A3 EIF4B EIF4H EIF5 EIF5A EIF5A2 EIF5B ELAVL1 ELOVL1 ELOVL2 ELOVL3 ELOVL4 ELOVL5 ELOVL6 ELOVL7 ELP1 EMD EME1 ENAH ENO2 ENSA EP300 EPAS1 EPB41L1 EPHA4 EPHA6 EPHX2 EPS8L1 ERCC1 ERCC2 ERCC3 ERCC4 ERCC5 ERH ERMP1 ESR1 ESR2 ESRRA ETAA1 ETFA ETHE1 ETS1 ETS2 ETV1 ETV4 EVL EWSR1 EXO1 EXOSC6 EZH1 EZH2 FAAP100 FAAP24 FABP2 FAM131B FAM50A FANCA FANCB FANCC FANCD2 FANCE FANCF FANCG FANCI FANCL FANCM FARSA FBH1 FBL FBP1 FBXO21 FBXO22 FEN1 FERMT3 FES FGFR3 FGFR4 FH FHL1 FKBP3 FKBP5 FKBP6 FKBP8 FLCN FLI1 FOS FOSB FOSL1 FOSL2 FOXD2 FOXD4 FOXF2 FOXH1 FOXJ1 FOXJ2 FOXJ3 FOXK1 FOXK2 FOXL2 FOXM1 FOXN1 FOXN2 FOXN3 FOXN4 FOXO1 FOXO3 FOXO4 FOXO6 FOXP1 FOXP2 FOXP3 FOXP4 FOXR1 FPGS FRAT2 FRG1 FUBP1 FUS FXN FXR2 FZR1 G3BP1 G3BP2 GABRB3 GAGE5 GAK GAMT GANAB GAP43 GAPDH GAPVD1 GAR1 GARS1 GAS2L1 GATA1 GATA2 GATA3 GATA4 GATA5 GATA6 GATAD2B GBE1 GCSH GDAP1 GDAP1L1 GEN1 GET4 GFPT2 GIGYF1 GIGYF2 GINS3 GLDC GLG1 GLI1 GLI2 GMDS GMIP GMNN GMPS GNE GNL1 GNL3 GNL3L GNMT GPA33 GPATCH1 GPATCH4 GPATCH8 GPKOW GPR52 GPS1 GREM1 GRHL2 GRPEL1 GRWD1 GSPT1 GSS GSTZ1 GTF2A1 GTF2A2 GTF2B GTF3C3 H1-1 H2AC1 H2AC16 H2AX H2BC1 H2BC3 H3-3A H3-4 H3C1 H3C10 H3C11 H3C12 H3C2 H3C3 H3C4 H3C6 H3C7 H3C8 H4C1 H4C11 H4C12 H4C13 H4C14 H4C15 H4C2 H4C3 H4C4 H4C5 H4C6 H4C8 H4C9 HAAO HABP4 HAGH HAGHL HAT1 HCLS1 HDAC1 HDAC2 HDAC3 HDAC4 HDAC7 HDAC8 HDAC9 HDGF HDGFL2 HDGFL3 HELB HELZ HEXIM1 HEXIM2 HGD HHAT HHATL HIC1 HIF1A HINT2 HIP1 HIP1R HK1 HLCS HLTF HMBOX1 HMG20A HMG20B HMGA1 HMGA2 HMGB1 HMGB2 HMGB3 HMGN1 HMGN2 HMGN3 HMGN4 HMGN5 HMMR HMOX1 HNF4A HNMT HNRNPA0 HNRNPA1 HNRNPA2B1 HNRNPC HNRNPCL1 HNRNPD HNRNPK HNRNPM HNRNPU HOXA3 HOXA7 HP1BP3 HRG HSD17B10 HSP90AA1 HSP90AB1 HSP90B1 HSPA1A HSPA4 HSPA4L HSPA6 HSPH1 HUS1 HYOU1 IDH1 IDH3A IDO1 IFITM1 IFRD2 IGF2BP1 IGF2BP2 IGF2BP3 IKZF1 IL1RN ILF2 ILF3 ILKAP INCENP INO80 INO80B INO80C INO80E IP6K3 IPO13 IPO5 IPO8 IQCH IQSEC3 IRAK1 IRF1 IRS4 ISCA1 ISCA2 ISG15 ISG20 ISYNA1 ITGAX IVD IVL IWS1 JAK2 JAZF1 JSRP1 JUN JUNB JUND KARS1 KASH5 KAT2A KAT2B KCNS3 KCTD15 KCTD16 KCTD17 KDM1A KDM4A KDM4B KDM4C KDM6A KDM6B KEAP1 KHDRBS1 KHSRP KIAA1191 KIF13B KIF4A KIFBP KLF1 KLF12 KLF15 KLF17 KLF2 KLF3 KLF4 KLF5 KLF6 KLF7 KLF8 KLF9 KLHDC4 KMT2A KMT2B KMT2C KMT2D KMT5B KMT5C KPNA2 KPNB1 KRT10 KSR2 LAGE3 LANCL2 LARP7 LASP1 LCK LCP2 LDHA LDHB LEMD2 LEMD3 LEO1 LGALS1 LGALS7 LGALSL LGMN LIG1 LIG3 LIG4 LMNB1 LONP1 LPIN1 LPIN2 LPIN3 LRATD1 LRATD2 LRCH1 LRCH2 LRCH3 LRIF1 LRR1 LRRC18 LRRC25 LRRC40 LRRC41 LRRC59 LRRC63 LRRIQ4 LRRK1 LRRN1 LRSAM1 LRWD1 LSG1 LSM11 LSM7 LSM8 LTA4H LYAR LYPLA1 MACF1 MACROD2 MACROH2A1 MACROH2A2 MAD1L1 MADD MAGEA4 MAGOHB MAJIN MALT1 MAP2K3 MAP2K7 MAP3K1 MAP3K2 MAP3K3 MAP3K4 MAP3K5 MAP4 MAP4K2 MAP4K3 MAP7 MAPK1 MAPK12 MAPK14 MAPK15 MAPK3 MAPK8 MAPKAPK5 MARCKS MARF1 MARK3 MAST1 MASTL MAT2B MAX MAZ MBD2 MBD3 MCCC2 MCM2 MCM3 MCM3AP MCM4 MCM5 MCM6 MCM7 MCPH1 MCRS1 MDC1 MDH1 MDN1 MECOM MECP2 MED12 MED12L MED13 MED13L MED14 MED18 MED31 MEI1 MEN1 MET MICA MIS18BP1 MITF MKI67 MLH1 MLH3 MLX MMS19 MORC3 MORC4 MOV10 MOV10L1 MPG MPHOSPH6 MPND MPZL1 MRE11 MRM2 MRPL34 MRPL49 MRPS11 MRTO4 MSH2 MSH3 MSH4 MSH5 MSH6 MSN MT1X MT3 MTA1 MTF2 MTREX MUS81 MUTYH MVK MXD1 MXI1 MYB MYC MYCN MYEF2 MYF5 MYF6 MYH10 MYH9 MYO10 MYO1C MYOCD MYOG MYOM2 MZF1 NAA10 NAA11 NAA15 NAA20 NAA30 NAA35 NABP1 NABP2 NACA NADK NAF1 NAGS NAIF1 NAMPT NANS NAP1L1 NASP NAT10 NAT16 NBN NCAPD3 NCAPG NCBP1 NCBP2 NCBP2L NCDN NDC80 NDOR1 NEFL NEK2 NEK4 NEK6 NEK7 NEK8 NELFB NEXMIF NFAT5 NFATC1 NFATC2 NFE2L3 NFKB1 NFKB2 NFRKB NFX1 NHEJ1 NHP2 NIPBL NIPSNAP1 NLGN4X NLRP2 NME4 NOC4L NOL12 NOL3 NONO NOP10 NOP9 NOS3 NOSIP NPM1 NR1H3 NR2C1 NR2C2 NR2F1 NR2F2 NR2F6 NR5A1 NRIP1 NSFL1C NSMCE1 NSMCE2 NSMCE3 NSMCE4A NSUN2 NT5DC2 NTRK1 NUCLEOLIN NUDC NUDCD2 NUDT14 NUDT18 NUDT21 NUFIP1 NUMA1 NUP107 NUP98 NVL NXNL1 OCM2 OGFR OGG1 OLA1 OPA1 OPHN1 OR2H1 ORC1 ORC2 ORC3 ORC4 ORC5 ORC6 OSBPL11 OSBPL9 OSGEP OSGEPL1 OTUB1 OXCT1 PA2G4 PABIR1 PABPC1 PABPC1L2A PABPC1L2B PABPC4 PACSIN1 PACSIN2 PACSIN3 PAF1 PAFAH1B1 PAFAH1B3 PAGE2 PAGE5 PAICS PAK4 PAK5 PALB2 PALM PAPSS1 PARK7 PARL PARM1 PARP1 PARP2 PARP3 PARP4 PASK PAX5 PAX8 PAXBP1 PAXIP1 PBRM1 PC PCBP1 PCK1 PCMT1 PCNA PCNP PCNT PCP4 PCSK9 PDAP1 PDCD2 PDCD4 PDCD6 PDE1B PDGFRA PDK1 PDK2 PDK3 PDK4 PDLIM2 PDS5A PDS5B PDXK PEA15 PEBP1 PEPD PES1 PEX5 PFDN1 PFKL PFKP PGD PGLS PGM1 PGM2 PGRMC1 PGS1 PHAX PHF1 PHF20L1 PHGDH PHLPP1 PHLPP2 PHPT1 PHYHD1 PHYKPL PI4K2B PIAS1 PIAS2 PIAS3 PIAS4 PIF1 PIGK PIGN PIK3C2A PIK3C2B PIK3C2G PIK3C3 PIK3CA PIK3CB PIK3CD PIK3CG PIK3R4 PIM2 PIN1 PINX1 PIPOX PIR PITRM1 PITX1 PKIB PKLR PKM PKMYT1 PLAT PLCB1 PLCB2 PLCB3 PLCB4 PLCD1 PLCD3 PLCD4 PLCE1 PLCG1 PLCG2 PLCH1 PLCH2 PLCL1 PLCL2 PLCZ1 PLK1 PLOD1 PLOD2 PML PMS1 PMS2 PNCK PNKD PNKP PNMT PNPO POC1A POC1B POLA1 POLA2 POLD1 POLD2 POLD3 POLD4 POLDIP3 POLE POLE2 POLE3 POLE4 POLH POLL POLM POLR1A POLR1B POLR1C POLR1E POLR2B POLR2D POLR2E POLR2G POLR2I POMT1 POMT2 POR POT1 POU5F1 PPARG PPM1D PPM1E PPM1F PPM1G PPM1K PPM1N PPME1 PPP1CA PPP1CB PPP1CC PPP1R10 PPP1R17 PPP1R1B PPP1R2 PPP1R7 PPP2CA PPP2CB PPP2R1A PPP2R1B PPP6C PPP6R3 PRDM16 PRDX1 PRDX3 PRDX4 PRDX6 PRIM1 PRIM2 PRKAR2A PRKAR2B PRKCB PRKCQ PRKCSH PRKD1 PRKD2 PRKD3 PRKDC PRMT1 PRMT2 PRMT3 PRMT5 PRMT6 PRMT7 PROSER2 PRP4K PRPF19 PRPF31 PRPF38A PRPF4 PRPS1 PRPS1L1 PRPS2 PRPSAP1 PRPSAP2 PRX PSAT1 PSKH1 PSKH2 PSMA1 PSMA2 PSMA7 PSMA8 PSMB11 PSMB5 PSMB6 PSMB8 PSMC3 PSMC4 PSMD10 PSMD11 PSMD12 PSMD13 PSMD5 PSMD6 PSMD8 PSME3 PSPH PTGES3 PTGES3L-AARSD1 PTMA PTMS PTPN23 PTPN5 PTPRG PURA PUS7 PYCR3 PYM1 RAB10 RAB1B RAB29 RAB32 RAB35 RAB38 RAB5C RAB6A RAB7A RAB7B RAB9A RAB9B RABGEF1 RABIF RABL2A RABL2B RAC1 RACGAP1 RACK1 RAD1 RAD17 RAD18 RAD21 RAD21L1 RAD23B RAD50 RAD51 RAD51AP1 RAD51B RAD51C RAD51D RAD52 RAD54B RAD54L RAD9A RALGAPA1 RAP1A RAP1GDS1 RAPGEF3 RARRES2 RASGEF1C RAVER1 RB1 RB1CC1 RBBP4 RBBP5 RBBP7 RBBP8 RBBP9 RBFA RBKS RBL1 RBL2 RBM14 RBM15B RBM33 RBM8A RBMY1A1 RBX1 RCC1 RCC2 RCOR1 RECQL RECQL4 RECQL5 REEP5 REL RELA RELB REM2 REPIN1 REST REV1 REV3L RFC1 RFC2 RFC3 RFC4 RFC5 RFPL3 RGMA RGS14 RGS3 RHBDL1 RHBDL2 RHBDL3 RHPN1 RHPN2 RIC8A RIDA RIF1 RING1 RINT1 RMI1 RMI2 RNASEH2A RNF10 RNF113A RNF2 RNF20 RNF222 RNF4 RNF40 RNF7 RNF8 ROCK1 ROCK2 RPA1 RPA2 RPA3 RPAIN RPAP1 RPAP3 RPL10 RPL10A RPL12 RPL13 RPL17 RPL19 RPL21 RPL23 RPL23A RPL26 RPL26L1 RPL27 RPL27A RPL31 RPL34 RPL36 RPLP1 RPLP2 RPN1 RPN2 RPP25 RPRD1A RPRD1B RPS10 RPS10-NUDT3 RPS11 RPS14 RPS15A RPS16 RPS17 RPS18 RPS19 RPS2 RPS20 RPS21 RPS23 RPS27 RPS27A RPS27L RPS28 RPS4X RPS4Y1 RPS4Y2 RPS6 RPS6KA4 RPS6KA5 RPS6KB2 RPS7 RPS8 RPSA RRAGA RRAGB RRAGC RRAGD RRAS2 RRM1 RRP8 RSBN1L RTCB RTEL1 RTF1 RTL6 RTN3 RTN4 RTRAF RUNX2 RUVBL1 RUVBL2 RYK RYR2 S100A7 S100A8 S100P SAE1 SAP30 SAP30BP SAP30L SARNP SARS1 SART3 SBDS SCGB1C1 SCLY SCRN2 SCYL1 SDF2L1 SDHA SEC16A SEC24B SEC61A1 SEC61A2 SEC63 SEM1 SENP1 SENP2 SENP3 SENP5 SENP6 SENP7 SEPHS2 SEPTIN2 SERBP1 SERPINB12 SERPINH1 SET SETD1A SETD1B SETDB1 SETSIP SETX SF1 SF3B4 SFPQ SFR1 SGO1 SH3BP1 SH3GL2 SH3YL1 SHFL SHMT1 SHQ1 SIGMAR1 SIMC1 SIN3A SIN3B SIRPD SIRT1 SIRT2 SIRT3 SIRT4 SIRT5 SIRT6 SKIC8 SKP1 SLC25A19 SLC25A33 SLC25A36 SLC25A5 SLC25A6 SLC39A10 SLC3A2 SLC6A12 SLC7A10 SLC7A11 SLC7A13 SLC7A5 SLC7A6 SLC7A7 SLC7A8 SLC7A9 SLF1 SLTM SLX1A SLX4 SLX4IP SMAD3 SMARCA1 SMARCA2 SMARCA4 SMARCA5 SMARCAL1 SMARCC1 SMARCC2 SMARCE1 SMC1A SMC3 SMC5 SMC6 SMCHD1 SMG1 SMG5 SMG6 SMG7 SMU1 SNAI1 SNCG SND1 SNF8 SNRNP40 SNRNP70 SNRPA1 SNRPB SNRPD1 SNRPD3 SNRPE SNW1 SNX22 SOAT1 SOCS1 SOD2 SORL1 SOX5 SP1 SP100 SP110 SP140 SP140L SP3 SPA17 SPHK2 SPO11 SRC SRM SRP14 SRRM2 SRSF11 SRSF6 SRSF9 SSB SSRP1 ST6GAL1 STAG1 STAG2 STAT3 STAT5A STING1 STIP1 STK16 STK26 STN1 STOML2 STRADA STUB1 STX10 STX6 STX8 SUDS3 SULT1B1 SULT1C2 SULT4A1 SUMO1 SUMO2 SUMO3 SUN1 SUN2 SUPT16H SUPT5H SUV39H1 SUV39H2 SUZ12 SWI5 SYAP1 SYDE1 SYDE2 SYK SYNCRIP SYNE1 SYNE2 TADA1 TAF15 TAF2 TAF9 TAGLN TAGLN2 TAL1 TALDO1 TARDBP TBC1D10A TBC1D15 TBCA TBCD TBL1X TBPL1 TBX1 TBX15 TBX2 TCEA1 TCEAL7 TCF7 TCF7L2 TCHHL1 TCOF1 TCP1 TDP1 TDRD1 TDRD10 TDRD12 TDRD3 TDRD5 TDRD6 TDRD7 TDRD9 TDRKH TEAD1 TEAD2 TEAD3 TEAD4 TELO2 TEN1 TENM3 TEP1 TERB1 TERB2 TERF1 TERF2 TERF2IP TERT TEX13A TEX13B TEX2 TF TFAM TFAP2A TFAP2B TFAP2C TFAP4 TFE3 TFEB TFEC TFIP11 TFPT TFRC TGFBRAP1 THEMIS2 THG1L THOC1 THOC2 THOC3 THOC5 THOC6 THOC7 THRAP3 TINF2 TKT TLN1 TLN2 TMED10 TMEM109 TMEM201 TMPRSS13 TMSB10 TMSB4Y TMX1 TNFRSF6B TNIK TNIP1 TNIP2 TNIP3 TNKS TNKS2 TNNC1 TNNC2 TNPO2 TNPO3 TOMM34 TOP1 TOP2A TOP2B TOP3A TOP3B TOPBP1 TOR1AIP1 TOX4 TP53 TP53BP1 TP53RK TP73 TPI1 TPR TPRKB TPT1 TRAP1 TRAPPC2 TRAPPC2B TRAPPC4 TREX1 TREX2 TRIM15 TRIM16 TRIM22 TRIM23 TRIM28 TRIM47 TRIM7 TRIP10 TRIP13 TRMT1 TRMT5 TRPC5 TRPS1 TSEN54 TSG101 TSPY1 TSPY10 TSPY2 TSPY4 TSPY8 TSPYL1 TSPYL2 TSPYL4 TSPYL5 TSPYL6 TSR1 TSSC4 TTBK1 TTBK2 TTI1 TTI2 TUBB TUBB1 TUBB2A TUBB2B TUBB3 TUBB4A TUBB4B TUBB6 TUBB8 TUBE1 TWF2 TXNDC17 TXNIP U2AF1L4 UAP1 UAP1L1 UBA1 UBE2A UBE2B UBE2D3 UBE2I UBE2M UBE2R2 UBR5 UBTF UBTFL1 UBXN1 UBXN2B UCHL1 UEVLD UFSP2 UGDH UGP2 UIMC1 UPF1 UPF2 UPF3A UPF3B UROS USF1 USF2 USP15 USP18 USP2 USP20 USP21 USP22 USP33 USP39 USP50 USP7 USP8 USP9X UTRN UTY VAMP1 VAMP2 VAMP3 VAMP4 VAMP5 VAMP8 VCP VDR VGLL4 VIRMA VPS18 VPS25 VPS28 VPS36 VPS39 VPS54 VRK1 VRK2 VRK3 WARS1 WDHD1 WDR31 WDR38 WDR4 WDR5 WDR5B WDR82 WEE1 WFS1 WHR1 WIPI2 WRAP53 WRN WRNIP1 WT1 XAGE2 XBP1 XPO1 XRCC1 XRCC2 XRCC3 XRCC4 XRCC5 XRCC6 XRN1 XRN2 YBX1 YBX3 YES1 YRDC YTHDF1 YTHDF2 YTHDF3 YWHAB YWHAE YWHAG YWHAQ YWHAZ YY1 YY2 ZBTB16 ZBTB44 ZBTB48 ZBTB9 ZC3H13 ZC3H18 ZC3HAV1L ZCCHC7 ZEB2 ZFP36L1 ZFP42 ZGPAT ZGRF1 ZKSCAN4 ZMIZ1 ZMIZ2 ZMYM2 ZMYND11 ZNF140 ZNF148 ZNF208 ZNF281 ZNF32 ZNF414 ZNF451 ZNF497 ZNF703 ZNF790 ZNF827 ZNF837 ZNHIT3 ZNHIT6 ZSCAN4 ZSWIM7
